Source: Rummagene, which extracts columns of genes from supplementary tables. Genes are given as human symbols even where the study used another organism, and not in the table's order.

Genes (194): AAK1, AAMP, ABCA8, ABCB6, ABCC10, ABCC4, ABCC5, ABCC6, ABCC9, ABCE1, ABCG1, ABCG2, ABHD6, ABI2, ABO, ABRA, ACE, ACE2, ACHE, ACP3, ACP4, ACSL5, ACTL6A, ACTN1, ACTN2, ACTN4, ACTR3, ACVR1, ACVR1B, ACVR1C, ACVR2A, ACVR2B, ACVRL1, ACY3, ADA, ADAM11, ADAM12, ADAM15, ADAM2, ADAM21, ADAM22, ADAM23, ADAM28, ADAM32, ADAM33, ADAMTS13, ADAP1, AJUBA, ANOS1, ASIC1, ASIC2, ASIC3, ASIC4, ASIC5, DGKA, DGKK, DGKQ, DGKZ, DHH, DIO3, DIRAS1, DIRAS2, DIRAS3, DISP1, DKK1, DLG2, DLG3, DLG4, DLGAP1, DLK1, DLK2, DLL1, DLST, DMD, DNAJB4, DNAJC16, DNAL4, DNMBP, DOC2B, DPEP1, DPP10, DPP4, DRD1, DRD2, DRD3, DRD4, DRD5, DSC1, DSC2, DSG1, DTNBP1, DUOX2, DUSP3, DYNLL1, ITGB8, ITGBL1, ITLN1, ITM2B, ITM2C, ITPRIPL2, IYD, IZUMO1, JAG1, JAM2, JAM3, JPH3, JTB, JUP, KARS1, KCNA1, KCNA2, KCNA3, KCNA4, KCNA6, KCNAB2, KCNB1, KCND1, KCNE1, KCNE2, KCNE3, KCNE4, KCNE5, KCNG1, KCNG3, KCNG4, KCNH2, KCNH6, KCNIP1, KCNIP2, KCNIP3, KCNIP4, KCNJ1, KCNJ10, KCNJ11, KCNJ12, KCNJ13, KCNJ14, KCNJ15, KCNJ2, KCNJ3, KCNJ6, KCNJ8, KCNK10, KCNK12, KCNK13, KCNK16, KCNK17, KCNK2, KLHL41, NECTIN1, NECTIN2, NECTIN3, NECTIN4, PTPRF, PTPRG, PTPRJ, PTPRM, PTPRN, PTPRN2, PTPRO, PTPRR, PTPRS, PTPRT, PTPRU, PTTG1IP, PVR, PXN, QKI, QSOX1, RAB10, RAB11A, RAB13, RAB14, RAB17, RAB18, RAB23, RAB25, RAB29, RAB2B, RAB30, RAB31, RAB35, RAB38, RAB39B, RAB3A, RAB4A, RAB4B, RAB5A, RAB5B, RAB5C, RAB8A, RAB9A, RABAC1, RABEPK
Column: 41467_2023_37732_MOESM4_ESM.xlsx-Supplementary_Data_1-Human_membrane_proteins_screened_3359_clones_from_2625_genes
Caption: To investigate the specificity of CEACAM**1**  Supplemental Data 1-4

Genes (181): ADAP2, ADCY5, ADCY6, ADCY8, ADCY9, ADD1, ADD2, ADGRE1, ADGRE2, ADGRE3, ADGRL4, ADI1, ADIPOQ, ADIPOR1, ADORA1, ADORA2A, ADORA2B, ADORA3, ADRA1A, ADRA1B, ADRA1D, ADRA2A, ADRA2B, ADRA2C, ADRB1, ADRB2, ADRB3, ADRM1, AFAP1, AGER, AGTR1, AGTR2, AIF1, AIF1L, AIFM3, AJAP1, AKAP13, AKAP5, APLNR, ARHGEF28, DYNLL2, EBAG9, EBI3, EBP, ECE1, ECEL1, ECSCR, EDA, EDA2R, EDNRA, EDNRB, EFNA1, EFNA2, EFNA3, EFNA4, EFNB1, EFNB2, EFNB3, EFR3A, EGFLAM, EGFR, EHD2, EHD3, EIF2B1, ELANE, EMB, EMC1, EMCN, EMP1, ENAH, ENG, ENO1, ENO2, ENOX1, GRK2, GRK3, KCNK4, KCNK5, KCNK6, KCNK7, KCNK9, KCNMB1, KCNMB2, KCNMB4, KCNN2, KCNN3, KCNN4, KCNQ2, KCNQ5, KCNRG, KCNS1, KCNS2, KCNS3, KCNT2, KCNV1, KCTD10, KCTD12, KCTD13, KCTD14, KCTD15, KCTD16, KCTD17, KCTD18, KCTD4, KCTD5, KCTD6, KCTD7, KCTD9, KDR, KDSR, KEL, KIAA2013, KIFC3, KIR2DL1, KIR2DL2, KIR2DL3, KIR2DL4, KIR2DL5A, KIR2DL5B, KIR2DS1, KIR2DS3, KIR2DS5, KIR3DL1, KIR3DS1, LPAR2, LPAR3, MYORG, RAC1, RAET1E, RAET1G, RAET1L, RALA, RAMP1, RAMP2, RAMP3, RAP1A, RAP1B, RAP2A, RAP2B, RAP2C, RAPGEF4, RAPH1, RARRES1, RASD1, RASD2, RASGRP1, RASGRP4, RASL10A, RECK, RELL1, RELT, RET, RGMA, RGR, RGS1, RGS13, RGS7, RHAG, RHCG, RHO, RHOA, RHOB, RHOC, RHOD, RHOH, RIN1, RIT1, RNASE2, RNF130, RNF150, RNF43, RNPEP, ROBO2, S1PR2, S1PR3, S1PR4, S1PR5, SHISAL1, SLC50A1, SLC60A2, SUSD6
Column: 41467_2023_37732_MOESM4_ESM.xlsx-Supplementary_Data_1-Unnamed_1
Caption: To investigate the specificity of CEACAM**1**  Supplemental Data 1-4

Genes (199): AKAP7, AKT1, AKT2, AKTIP, ALCAM, ALDOB, ALG10, ALG10B, ALK, ALOX12, ALOX5, ALPG, ALPI, ALPL, ALPP, AMBP, AMIGO2, AMIGO3, AMOT, AMOTL1, AMPH, AMTN, ANGPT1, ANGPT2, ANKH, ANKRD20A1, ANKS1B, ANKS4B, ANO2, ANO6, ANTXR1, ANTXR2, ANXA1, ANXA13, ANXA2, ANXA3, ANXA6, ANXA7, ANXA9, AOC2, AOC3, AP1S1, AP1S3, AP2A1, AP2A2, AP2B1, AP2M1, AP4M1, APBB1, APBB1IP, APCDD1, CNMD, DDI2, ENOX2, ENPP1, ENPP2, ENPP3, ENPP4, ENPP5, ENPP6, ENTPD1, ENTPD3, ENTPD6, ENTPD8, EPB41, EPB41L1, EPB41L5, EPCAM, EPHA10, EPHA2, EPHA3, EPHA4, EPHA6, EPHA7, EPHA8, EPHB1, EPHB2, EPHB3, EPHB4, EPHB6, EPOR, EPS15, EPS8, ERAP1, ERAS, ERBB2, ERBB3, ERBB4, EREG, ERMAP, ERMN, ERRFI1, ERVFRD-1, ESAM, ESR1, ESR2, ESYT2, EVI2A, EVI2B, EVL, EWSR1, EXT2, JAML, KIR3DS1, KIRREL2, KIRREL3, KISS1R, KITLG, KLHL17, KLRC1, KLRC2, KLRC4, KLRD1, KLRF1, KLRG1, KLRK1, KRAS, KREMEN1, KREMEN2, LAG3, LAIR1, LALBA, LAMP1, LAMP2, LAMP3, LASP1, LAT, LAT2, LAX1, LAYN, LCK, LCP1, LDLRAD3, LEPR, LEPROT, LFNG, LGALS3, LGR4, LGR5, LGR6, LHCGR, LIFR, LILRA2, LILRA3, LILRA4, LILRA5, LILRB1, LILRB2, LILRB4, LILRB5, LIME1, LINGO1, LINGO2, LIPH, LIPI, LMBR1, LMBR1L, MSMO1, ROBO3, ROBO4, ROR1, RPSA, RRAD, RRAS, RRH, RSPO3, RTKN2, RTN4, RTN4R, RTP1, RTP2, RXFP1, RXFP2, RXFP3, RXFP4, RYK, S100A12, S100A6, S100A7, S100A8, S100A9, S100G, S1PR1, S1PR3, S1PR4, S1PR5, SCAMP5, SCARA3, SCARA5, SCARB1, SCARB2, SCGN, SCN2B, SCN3B, SCN4B, SCN5A, SCNN1A, SCNN1B, SCNN1D
Column: 41467_2023_37732_MOESM4_ESM.xlsx-Supplementary_Data_1-Unnamed_2
Caption: To investigate the specificity of CEACAM**1**  Supplemental Data 1-4

Genes (175): ADGRL1, APH1A, APH1B, APLNR, APLP1, APLP2, APOA1, APOE, APOLD1, APOM, APP, APPL1, AQP1, AQP2, AQP5, AQP7, AQP8, AQP9, ARC, AREG, ARF1, ARF4, ARF5, ARF6, ARFGAP2, ARFIP2, ARHGAP17, ARHGEF1, ARHGEF16, ARHGEF2, ARHGEF4, ARRB1, ARRB2, ARSA, ART3, ASAP2, ASGR1, ASGR2, ATF4, ATP11B, ATP12A, ATP1A2, ATP1A3, ATP1B1, ATP1B2, ATP1B3, ATP2A2, ATP2B3, CLMP, EXTL2, EZR, F10, F11R, F2, F2R, F2RL1, F2RL2, F2RL3, F3, F5, F7, F8, F9, FADD, FADS2, FAF1, FAIM2, FAM171B, FAM174A, FAM3D, FAP, FAS, FASLG, FBLIM1, FCAMR, FCAR, FCER1A, FCER1G, FCER2, FCMR, LMBR1L, LNPEP, LPAR1, LPAR2, LPAR3, LPAR4, LPAR5, LPAR6, LPL, LRFN1, LRFN3, LRFN4, LRIG1, LRP1, LRP10, LRP11, LRP12, LRP3, LRP8, LRPAP1, LRRC15, LRRC25, LRRC32, LRRN2, LRRN3, LRRN4, LRRN4CL, LRRTM4, LRTM1, LSAMP, LSR, LTA, LTB, LTB4R, LTB4R2, LTBR, LY6D, LY6E, LY6G6C, LY6G6D, LY6G6F, LY6H, LY6K, LY86, PIEZO1, PMEL, RTL8C, SCNN1G, SCRIB, SCTR, SCUBE1, SDC1, SDC2, SDC4, SDCBP, SECTM1, SELL, SELP, SELPLG, SEMA4A, SEMA4F, SEMA4G, SEMA6A, SEMA6C, SEMA6D, SERBP1, SERINC1, SERINC3, SERPINA5, SERPINA9, SERPINE1, SEZ6, SEZ6L2, SGCA, SGCB, SGCD, SGCE, SGCG, SH3KBP1, SHANK2, SHH, SHISA3, SHISA4, SHISA5, SIGIRR, SIGLEC10, SIGLEC12, SIGLEC5, SIGLEC6, SIGLEC7, SIGLEC8, SIGMAR1, SIRPA, SIRPB1, TLCD3A
Column: 41467_2023_37732_MOESM4_ESM.xlsx-Supplementary_Data_1-Unnamed_3
Caption: To investigate the specificity of CEACAM**1**  Supplemental Data 1-4

Genes (186): ADGRB1, ATP2B4, ATP4A, ATP4B, ATP5F1A, ATP5F1B, ATP5PO, ATP6AP1, ATP6AP2, ATP6V0A1, ATP6V0A2, ATP6V0C, ATP6V0D1, ATP6V0E1, ATP6V1B1, ATP6V1B2, ATP6V1C1, ATP6V1E1, ATP6V1F, ATP6V1G1, ATP6V1G3, ATP6V1H, AVPR1A, AVPR1B, AVPR2, AXL, AZGP1, AZU1, B2M, B3GAT3, B3GNT3, B4GALT1, BACE1, BACE2, BAIAP2, BAIAP2L1, BAIAP2L2, BAMBI, BASP1, BBS1, BBS2, BBS4, BBS5, BBS7, BCAN, BCAP31, BCAR1, BCL10, BCL2, FCGR1A, FCGR2A, FCGR2B, FCGR3A, FCGR3B, FCGRT, FCRL1, FCRL2, FCRL3, FCRL4, FCRL5, FERMT1, FERMT2, FEZ1, FFAR1, FFAR2, FFAR3, FGA, FGB, FGD2, FGF10, FGF6, FGFBP1, FGFR1, FGFR2, FGFR3, FGFR4, FGFRL1, FGG, FHIT, FLNB, FLOT1, FLOT2, FLRT1, FLRT3, FLT1, FLT3LG, FLT4, FLVCR1, FLVCR2, FMN1, FNDC4, FNDC5, FOLH1, FOLR1, FOLR2, LY9, LY96, LYPD1, LYPD3, LYPD4, LYPD5, LYPD6B, LYVE1, M6PR, MAG, MAGEA1, MAGED1, MAGEE1, MAGI1, MAL, MAL2, MALL, MANSC1, MAP7, MAPKAP1, MARCKSL1, MARCO, MARK2, MARVELD1, MARVELD2, MAS1, MAS1L, MC1R, MC2R, MC3R, MC4R, MC5R, MCAM, MCC, MCF2L, MCHR1, MCHR2, MCOLN1, MCOLN3, MDGA1, SIRPB2, SIRPG, SKAP2, SLAMF1, SLAMF7, SLAMF8, SLC10A1, SLC10A5, SLC10A6, SLC11A1, SLC11A2, SLC12A1, SLC12A3, SLC12A4, SLC12A6, SLC12A7, SLC12A9, SLC13A1, SLC13A2, SLC13A3, SLC14A1, SLC15A1, SLC15A2, SLC16A1, SLC16A10, SLC16A14, SLC16A4, SLC16A5, SLC16A7, SLC16A8, SLC17A3, SLC17A4, SLC17A5, SLC17A7, SLC18A1, SLC18A2, SLC18A3, SLC19A1, SLC19A2, SLC19A3, SLC1A1, SLC1A2, SLC1A3, SLC1A4, SLC1A5, SLC1A6, SLC1A7, SLC20A1, SLC20A2, SLC22A11, SLC22A12
Column: 41467_2023_37732_MOESM4_ESM.xlsx-Supplementary_Data_1-Unnamed_4
Caption: To investigate the specificity of CEACAM**1**  Supplemental Data 1-4

Genes (188): APMAP, ARMH4, ATRAID, BCL2L1, BCL2L10, BDKRB1, BDKRB2, BEST1, BEST3, BFAR, BGN, BMF, BMPR1A, BMPR1B, BMPR2, BMX, BPI, BRAF, BRS3, BSG, BSND, BST1, BST2, BTC, BTK, BTN1A1, BTN2A1, BTN2A2, BTN3A2, BTN3A3, BTNL3, BTNL9, C11orf87, C19orf18, C1QBP, C3AR1, CATSPERE, CXCR5, EMC10, EMC7, EVA1C, FPR1, FPR2, FPR3, FRK, FRS2, FRS3, FSHR, FURIN, FUT1, FUT3, FXYD1, FXYD2, FXYD3, FXYD4, FXYD5, FXYD6, FXYD7, FYN, FZD10, FZD4, FZD5, FZD7, FZD9, G3BP1, GAB2, GABARAP, GABBR1, GABBR2, GABRA1, GABRA2, GABRA3, GABRA4, GABRA5, GABRA6, GABRB1, GABRB2, GABRB3, GABRD, GABRE, GABRG1, GABRG2, GABRQ, GAD2, GAK, GAL3ST1, LDLRAD4, MDGA2, MDM2, MEGF10, MEGF11, MELTF, MET, MFAP3, MFAP3L, MFGE8, MFNG, MFRP, MGAT3, MGAT4A, MGST2, MICA, MICB, MLANA, MLNR, MMD, MME, MMEL1, MMGT1, MMP14, MMP16, MMP2, MMP23B, MMP25, MOG, MPEG1, MPL, MPP2, MPP3, MPZ, MPZL1, MPZL2, MR1, MRAP, MRAS, MRGPRD, MRGPRF, MRGPRX1, MRGPRX2, PALS1, POPDC1, SLC22A12, SLC22A13, SLC22A17, SLC22A2, SLC22A4, SLC22A5, SLC22A6, SLC22A7, SLC22A8, SLC22A9, SLC23A1, SLC23A2, SLC24A4, SLC24A5, SLC25A11, SLC25A13, SLC25A14, SLC25A17, SLC25A3, SLC25A4, SLC25A5, SLC26A1, SLC26A2, SLC26A5, SLC26A6, SLC26A8, SLC27A1, SLC27A6, SLC28A2, SLC29A1, SLC29A2, SLC29A4, SLC2A11, SLC2A12, SLC2A13, SLC2A2, SLC2A3, SLC2A4, SLC2A5, SLC2A6, SLC2A8, SLC2A9, SLC30A10, SLC30A4, SLC30A5, SLC30A8, SLC31A1, SLC31A2, SLC32A1, SLC33A1, SLC52A3, SLC67A1, SLC67A2, SLC8B1, TMEM256, VSIR, VSTM4
Column: 41467_2023_37732_MOESM4_ESM.xlsx-Supplementary_Data_1-Unnamed_5
Caption: To investigate the specificity of CEACAM**1**  Supplemental Data 1-4

Genes (176): C3AR1, C5AR1, C5orf15, C6, C7, C8A, C8B, C8G, C9, CA11, CA12, CA14, CA2, CA4, CA9, CABP1, CABP2, CABP7, CACHD1, CACNB1, CACNB3, CACNB4, CACNG1, CACNG2, CACNG3, CACNG4, CACNG5, CACNG6, CACNG7, CADM1, CADM3, CALCR, CALCRL, CALHM1, CALM3, CALN1, CALR, CAMK1G, CAMK2A, CAMK2B, CAMK2D, CAMK2G, EQTN, GALNT1, GALNT2, GALR1, GALR2, GALR3, GAP43, GASK1B, GBA2, GBP1, GBP2, GBP5, GCA, GCGR, GCNT7, GDI2, GDPD2, GEM, GFRA1, GFRA3, GGT1, GGT5, GGT6, GGTLC1, GHRHR, GHSR, GIMAP5, GINM1, GIPR, GIT1, GIT2, GJA1, GJA10, GJA4, GJA5, GJA8, GJA9, GJB1, GJB2, GJB3, GJB4, GJB5, GJB6, GJB7, GJC3, GJD3, HILPDA, LOC102724197, MPIG6B, MRGPRX2, MRGPRX3, MRGPRX4, MS4A1, MS4A2, MSLN, MSN, MST1R, MTDH, MTNR1A, MTNR1B, MUC1, MUC15, MUC20, MUC21, MUC4, MUSK, MXRA8, MYH9, MYOT, NAALAD2, NAALADL1, NAALADL2, NAB1, NAE1, NCAM1, NCAM2, NCKAP1, NCR1, NCR2, NCR3, NCSTN, NDRG1, NECAP2, NEDD4, NETO1, NETO2, NEU1, NIPSNAP2, NPR3, SLC34A1, SLC35A1, SLC36A1, SLC36A2, SLC37A4, SLC38A1, SLC38A2, SLC38A3, SLC38A4, SLC38A5, SLC39A1, SLC39A14, SLC39A3, SLC39A4, SLC39A5, SLC39A6, SLC39A7, SLC39A8, SLC3A1, SLC3A2, SLC40A1, SLC41A1, SLC41A2, SLC41A3, SLC43A1, SLC43A2, SLC44A1, SLC44A2, SLC44A3, SLC44A4, SLC44A5, SLC45A2, SLC46A1, SLC46A2, SLC46A3, SLC47A1, SLC4A1, SLC4A2, SLC4A4, SLC4A7, SLC5A1, SLC5A11, SLC5A12, SLC5A2, SLC5A3
Column: 41467_2023_37732_MOESM4_ESM.xlsx-Supplementary_Data_1-Unnamed_6
Caption: To investigate the specificity of CEACAM**1**  Supplemental Data 1-4

Genes (167): CAMK2N1, CAMKV, CANT1, CAP1, CAP2, CAPN1, CAPN10, CAPN2, CAPNS2, CAPRIN1, CASP3, CASR, CAT, CATSPER1, CATSPER2, CAV1, CAV2, CBL, CBLN1, CBLN3, CBLN4, CCDC70, CCDC8, CCKAR, CCKBR, CCNG1, CCNY, CCR1, CCR10, CCR2, CCR3, CCR4, CCR5, CCR6, CCR7, GJD3, GJD4, GLIPR1, GLP1R, GLP2R, GLRA1, GLRA2, GLRA3, GLRB, GM2A, GNA13, GNA14, GNAI1, GNAI2, GNAI3, GNAO1, GNAQ, GNAS, GNAT2, GNAZ, GNB5, GNG11, GNG3, GNG8, GNGT1, GNGT2, GNRH1, GNRHR, GOT2, GP1BA, GP1BB, GP2, GP5, GP9, GPA33, GPBAR1, GPC2, GPC3, GPC4, GPC5, GPER1, GPHN, GPIHBP1, GXYLT1, NEU1, NF2, NFAM1, NFIA, NGEF, NGFR, NHERF1, NINJ1, NINJ2, NIPA1, NIPA2, NKAIN2, NKAIN3, NKAIN4, NKG7, NLGN1, NLGN3, NLGN4X, NMBR, NMUR1, NMUR2, NOD2, NOSTRIN, NPBWR1, NPBWR2, NPFFR1, NPFFR2, NPHS1, NPR2, NPTXR, NPY1R, NPY2R, NPY5R, NR3C1, NRCAM, NRG1, RACK1, SLC5A6, SLC5A7, SLC6A1, SLC6A11, SLC6A13, SLC6A15, SLC6A16, SLC6A17, SLC6A18, SLC6A19, SLC6A3, SLC6A4, SLC6A5, SLC6A6, SLC6A7, SLC6A8, SLC7A1, SLC7A10, SLC7A11, SLC7A2, SLC7A3, SLC7A5, SLC7A6, SLC7A7, SLC7A8, SLC7A9, SLC8A3, SLC9A4, SLC9A6, SLCO1A2, SLCO1B3, SLCO1C1, SLCO2A1, SLCO2B1, SLCO4A1, SLCO4C1, SLITRK1, SLITRK3, SLITRK4, SLITRK6, SMAD2, SMO, SNAP25, SNAP29, SNCA, SNPH, SNTA1, SNX20, SNX9, SOCS7, SORBS1
Column: 41467_2023_37732_MOESM4_ESM.xlsx-Supplementary_Data_1-Unnamed_7
Caption: To investigate the specificity of CEACAM**1**  Supplemental Data 1-4

Genes (159): ADGRA3, ADGRD1, ADGRF1, ADGRF3, ADGRF4, ADGRF5, ADGRG5, ADGRG7, CCR7, CCR8, CCR9, CCRL2, CD109, CD14, CD151, CD160, CD163, CD164, CD177, CD19, CD1A, CD1B, CD1E, CD2, CD200, CD200R1, CD207, CD209, CD24, CD244, CD247, CD248, CD27, CD28, CD300A, CD300C, CD300E, CD300LB, CD300LD, CD300LF, CD300LG, CD320, CD33, CD34, CD36, CD37, CD38, CD3D, CD3E, CMKLR2, GPM6A, GPNMB, GPR101, GPR119, GPR12, GPR132, GPR135, GPR137B, GPR139, GPR141, GPR142, GPR143, GPR146, GPR149, GPR15, GPR150, GPR151, GPR152, GPR156, GPR157, GPR160, HCAR2, HCAR3, ITPRID2, NRG1, NRG2, NRG3, NRG4, NRP1, NRP2, NRSN2, NRXN3, NTM, NTNG1, NTRK2, NTRK3, NTSR1, NTSR2, OCLN, OLFM4, OLR1, OMG, OPALIN, OPN1LW, OPN1MW, OPN1SW, OPN4, OPN5, OPRD1, OPRK1, OPRL1, OPRM1, OR10G3, OR10T2, OR11A1, OR11G2, OR13C4, OR13C8, OR13C9, QRFPR, SORBS1, SORBS3, SORCS3, SORD, SPACA1, SPACA3, SPAM1, SPCS1, SPINK2, SPINT2, SPN, SPRY2, SRC, SRPX, SSPN, SSTR1, SSTR2, SSTR3, SSTR4, SSTR5, ST14, ST3GAL1, ST3GAL2, ST3GAL3, ST3GAL4, ST6GAL1, STAT3, STBD1, STEAP1, STEAP2, STEAP3, STEAP4, STIM1, STOM, STOML3, STX10, STX12, STX1A, STX1B, STX2, STX3, STX4, STX6, STX7, STX8, STXBP1, STXBP2, STXBP3, STXBP4
Column: 41467_2023_37732_MOESM4_ESM.xlsx-Supplementary_Data_1-Unnamed_8
Caption: To investigate the specificity of CEACAM**1**  Supplemental Data 1-4

Genes (146): ACKR5, CD4, CD40, CD40LG, CD44, CD46, CD47, CD48, CD5, CD52, CD53, CD55, CD58, CD59, CD6, CD63, CD68, CD69, CD7, CD70, CD74, CD79A, CD79B, CD80, CD82, CD83, CD84, CD86, CD8A, CD8B, CD9, CD93, CD96, CD99, CD99L2, FFAR1, GPR161, GPR162, GPR17, GPR171, GPR173, GPR176, GPR18, GPR183, GPR20, GPR21, GPR22, GPR25, GPR26, GPR27, GPR3, GPR31, GPR32, GPR34, GPR35, GPR37, GPR37L1, GPR39, GPR4, GPR42, GPR45, GPR50, GPR52, LPAR4, NT5E, OR14A16, OR1D5, OR1E1, OR1G1, OR1J2, OR1J4, OR1L1, OR1N1, OR2C3, OR2M4, OR2T1, OR2T35, OR3A2, OR3A3, OR4C45, OR4D2, OR4E2, OR4N2, OR4Q3, OR4S2, OR51A2, OR51B6, OR51E1, OR51E2, OR51L1, OR51V1, OR52A1, OR52A5, OR52I1, OR52M1, OR5AC2, OR5D14, OR5D16, OR5H1, OR5J2, OR5K1, OR5M9, OR5P2, PTGDR2, SLC52A1, STXBP5, STXBP5L, STYK1, SUCNR1, SULF1, SULF2, SUSD2, SUSD4, SV2B, SV2C, SYMPK, SYNGR2, SYNPO, SYT8, SYTL1, TAAR1, TAAR2, TAAR5, TAAR6, TAAR8, TAAR9, TAC1, TACR1, TACR2, TACR3, TACSTD2, TAF12, TAGLN2, TAOK3, TAP1, TAP2, TAPBPL, TAS1R2, TAS1R3, TAS2R1, TAS2R10, TAS2R13, TAS2R14, TAS2R16, TAS2R3, XCR1
Column: 41467_2023_37732_MOESM4_ESM.xlsx-Supplementary_Data_1-Unnamed_9
Caption: To investigate the specificity of CEACAM**1**  Supplemental Data 1-4

Genes (150): ADGRG1, ADGRG2, ADGRG3, ADGRV1, C5AR2, CD99L2, CDC42, CDC42EP1, CDC42EP2, CDCP1, CDH1, CDH10, CDH11, CDH12, CDH13, CDH15, CDH16, CDH18, CDH19, CDH2, CDH26, CDH3, CDH6, CDH7, CDH8, CDHR1, CDHR3, CDHR4, CDIPT, CDK14, CDK5R1, CDON, CDSN, CEACAM1, CEACAM19, CEACAM21, CEACAM5, CEACAM6, CEACAM8, CEND1, CEP290, CERCAM, CFB, CFC1, CHIC2, CHODL, CHRFAM7A, CHRM1, CHRM2, CHRM3, CRIPTO, GPR55, GPR6, GPR61, GPR62, GPR63, GPR65, GPR68, GPR75, GPR78, GPR82, GPR83, GPR84, GPR85, GPR87, GPR88, GPRC5A, GPRC5B, GPRC5C, HCAR1, LPAR5, LPAR6, OR5P3, OR5V1, OR6C2, OR6C3, OR7C2, OR7D2, OR7E24, OR8D2, OR8G1, OR8U8, OR9G1, ORAI1, OSCAR, OSCP1, OSMR, OXER1, OXGR1, OXTR, P2RX1, P2RX2, P2RX4, P2RX5, P2RX6, P2RX7, P2RY1, P2RY10, P2RY11, P2RY12, P2RY13, P2RY14, P2RY2, P2RY4, SLC51A, TAS2R38, TAS2R39, TAS2R43, TAS2R5, TAS2R60, TAS2R7, TAS2R8, TAS2R9, TBXA2R, TCIRG1, TCTN3, TEK, TF, TFRC, TGFA, TGFBR1, TGFBR2, TGFBR3, TGOLN2, THBD, THBS1, THSD1, THSD4, THY1, TIAM2, TICAM2, TIE1, TIGIT, TIMD4, TIRAP, TJP1, TJP2, TLR1, TLR2, TLR3, TLR7, TLR8, TLR9, TM4SF1, TM4SF4, TM9SF2, TMBIM6, TMED1, TMEFF1, TMEFF2
Column: 41467_2023_37732_MOESM4_ESM.xlsx-Supplementary_Data_1-Unnamed_10
Caption: To investigate the specificity of CEACAM**1**  Supplemental Data 1-4

Genes (189): CDHR1, CHRM3, CHRM4, CHRM5, CHRNA1, CHRNA10, CHRNA3, CHRNA4, CHRNA5, CHRNA6, CHRNA9, CHRNB1, CHRNB3, CHRND, CHST11, CHST12, CHST13, CHST3, CHST9, CIB1, CLCA1, CLCA2, CLCN2, CLCN3, CLCN4, CLCN5, CLCN7, CLCNKA, CLCNKB, CLDN1, CLDN10, CLDN11, CLDN12, CLDN14, CLDN15, CLDN16, CLDN17, CLDN18, CLDN19, CLDN2, CLDN20, CLDN25, CLDN3, CLDN4, CLTRN, GPRC5C, GPRC5D, GPRC6A, GPSM1, GRB10, GRIA4, GRID1, GRIK1, GRIK2, GRIK3, GRIK5, GRIN2A, GRIN2C, GRIN3A, GRK4, GRK5, GRK6, GRK7, GRM1, GRM2, GRM3, GRM7, GRM8, GRPR, GSR, GUCA1B, GUCY2C, GUCY2D, GUCY2F, GYPA, GYPB, GYPC, GYPE, GZMA, GZMB, HAS3, HBEGF, HCK, HCN2, HCRT, HCRTR1, HCRTR2, HCST, HDAC11, HDAC6, IGFLR1, LPAR6, P2RY6, P2RY8, P4HB, PACSIN3, PAG1, PAK1, PAM, PANX1, PANX2, PANX3, PAQR4, PAQR7, PAQR8, PARD6A, PARM1, PARVG, PCDH10, PCDH11X, PCDH11Y, PCDH17, PCDH8, PCDHA1, PCDHA10, PCDHA2, PCDHA4, PCDHA6, PCDHA7, PCDHA8, PCDHAC2, PCDHB12, PCDHB13, PCDHB15, PCDHB16, PCDHB2, PCDHB5, PCDHB6, PCDHB7, PCDHGA10, PCDHGA11, PCDHGA12, PCDHGA2, PCDHGA3, PCDHGA4, PCDHGA5, PCDHGA8, PGAP6, STING1, SYNDIG1, TMEM108, TMEM11, TMEM123, TMEM129, TMEM130, TMEM139, TMEM150A, TMEM154, TMEM161A, TMEM167A, TMEM178A, TMEM182, TMEM190, TMEM204, TMEM213, TMEM25, TMEM47, TMEM50B, TMEM59, TMEM81, TMEM89, TMEM92, TMEM97, TMIE, TMIGD2, TMPRSS11B, TMPRSS11D, TMPRSS11E, TMPRSS12, TMPRSS2, TMPRSS3, TMPRSS4, TMPRSS5, TMPRSS6, TMPRSS9, TMX1, TMX2, TNF, TNFAIP1, TNFRSF10B, TNFRSF10C, TNFRSF12A, TNFRSF13C, TNFRSF14, TNFRSF17, TNFRSF18, TNFRSF19, TNFRSF1A, VMP1
Column: 41467_2023_37732_MOESM4_ESM.xlsx-Supplementary_Data_1-Unnamed_11
Caption: To investigate the specificity of CEACAM**1**  Supplemental Data 1-4

Genes (174): CLDN5, CLDN6, CLDN7, CLDN8, CLEC10A, CLEC14A, CLEC1A, CLEC1B, CLEC2B, CLEC2D, CLEC4A, CLEC4D, CLEC4E, CLEC4M, CLEC5A, CLEC7A, CLEC9A, CLIC1, CLIC2, CLIC4, CLIC5, CLPTM1, CLSTN1, CLSTN2, CLSTN3, CMKLR1, CNGA3, CNKSR1, CNNM1, CNNM3, CNNM4, CNP, CNPY2, CNR1, CNR2, CNST, CNTFR, CNTN4, CNTNAP2, CNTNAP3, CNTNAP3B, COL17A1, COL1A1, HDLBP, HEPACAM, HEPACAM2, HEPH, HEPHL1, HFE, HHIP, HIP1R, HLA-A, HLA-B, HLA-C, HLA-DMA, HLA-DMB, HLA-DOA, HLA-DOB, HLA-DPA1, HLA-DPB1, HLA-DQA1, HLA-DQB1, HLA-DRA, HLA-DRB1, HLA-DRB3, HLA-DRB4, HLA-DRB5, HLA-E, HM13, HMOX2, HNRNPU, HOMER1, HOMER2, HOMER3, HPN, HRH1, HRH2, HRH3, HRH4, HSD17B7, HSD17B8, HSPA5, HSPA8, HSPB1, HTR1A, HTR1B, HTR1D, HTR1E, PCDHGB1, PCDHGB2, PCDHGB6, PCDHGC3, PCDHGC4, PCDHGC5, PCSK7, PCSK9, PCYOX1, PDCD1, PDCD10, PDE4A, PDE6C, PDE9A, PDGFRA, PDGFRB, PDGFRL, PDIA6, PDLIM2, PDLIM5, PDPK1, PDPN, PDZD11, PEAR1, PECAM1, PERP, PGAP3, PGLYRP2, PGRMC1, PHEX, PHKA2, PHKB, PI16, PICK1, PIGR, PIGU, PIK3AP1, PILRA, PILRB, TNFRSF1B, TNFRSF21, TNFRSF25, TNFRSF9, TNFSF11, TNFSF12, TNFSF13B, TNFSF14, TNFSF15, TNFSF18, TNFSF4, TNFSF8, TNK2, TP53I13, TPBG, TPO, TRADD, TRAF2, TRAF3IP3, TRAF6, TRAK2, TRAT1, TRDN, TREM1, TREM2, TRHR, TRIM72, TRIP10, TRO, TRPC5, TRPM3, TRPM8, TRPV1, TRPV2, TRPV4, TRPV5, TRPV6, TSG101, TSHR, TSPAN12, TSPAN13, TSPAN15, TSPAN31, TSPAN4, TSPAN6, TSPAN7, TSPAN8
Column: 41467_2023_37732_MOESM4_ESM.xlsx-Supplementary_Data_1-Unnamed_12
Caption: To investigate the specificity of CEACAM**1**  Supplemental Data 1-4

Genes (175): CCN2, COL1A2, COL23A1, COL25A1, COL6A1, COL6A2, COLQ, COMT, CPE, CPEB1, CPLX3, CPM, CRB2, CRB3, CRCP, CRELD1, CRHR1, CRHR2, CRIM1, CRIPT, CRK, CRLF2, CRTAM, CRYAB, CSF1, CSF1R, CSF2RA, CSF2RB, CSF3R, CSK, CSNK2A1, CSNK2B, CSPG5, CTNNA1, CTNNA2, CTNNAL1, CTSB, HTR1E, HTR1F, HTR2A, HTR2B, HTR2C, HTR3A, HTR3B, HTR4, HTR5A, HTR6, HTR7, HYAL2, ICAM1, ICAM2, ICAM3, ICAM4, ICOS, IDE, IER3, IFITM1, IFITM2, IFITM3, IFNAR1, IFNAR2, IFNGR1, IFNGR2, IGDCC4, IGF1R, IGSF1, IGSF11, IGSF3, IGSF5, IGSF6, IGSF8, IGSF9, IHH, IL10RA, IL10RB, IL11RA, IL12RB1, IL12RB2, IL13RA1, PILRB, PIP5K1C, PKD1L2, PKD2, PKD2L1, PKN1, PLA2G2A, PLA2G3, PLA2G5, PLA2R1, PLAAT3, PLAT, PLAUR, PLB1, PLCG2, PLD2, PLEK, PLEK2, PLEKHA1, PLEKHA2, PLEKHO1, PLIN2, PLLP, PLP1, PLPP3, PLSCR1, PLSCR3, PLVAP, PLXDC1, PLXDC2, PLXNA4, PLXNC1, PMEPA1, PNLDC1, PODXL2, PON2, POTED, PPFIA1, PPFIA2, PPFIA3, PPFIA4, PPP1R9B, PRAME, PRF1, PRKCA, PRKCB, PRKCH, TSPAN9, TST, TTYH1, TULP1, TULP3, TYRO3, TYROBP, UBAC1, UBB, UBE2B, UBL3, UCHL1, UGT2A3, UGT3A2, ULBP2, UMODL1, UNC5A, UNC5CL, UPK1A, UPK3A, UPK3B, UPK3BL1, USP14, VAMP1, VAMP2, VAMP3, VAMP5, VAMP7, VAMP8, VANGL2, VASN, VAV3, VCAM1, VDAC1, VIP, VIPR1, VIPR2, VN1R1, VN1R5, VPREB1, VSIG1, VSIG2, VSIG4, VSIG8, VTCN1, WFDC11, WFDC9, WWP1, YBX3
Column: 41467_2023_37732_MOESM4_ESM.xlsx-Supplementary_Data_1-Unnamed_13
Caption: To investigate the specificity of CEACAM**1**  Supplemental Data 1-4

Genes (137): ACKR1, ACKR3, CT83, CTSG, CTSS, CTSV, CX3CL1, CX3CR1, CXADR, CXCL16, CXCR1, CXCR2, CXCR3, CXCR4, CXCR5, CXCR6, CYBA, CYBB, CYP3A4, CYSLTR1, CYSLTR2, CYTH1, CYTH2, CYTH3, DAB2, DAG1, DAPK1, DAPP1, DCBLD2, DDR1, DDR2, DEF6, DEGS1, DES, DGCR2, FAM234A, IFNLR1, IL13RA2, IL17RA, IL17RB, IL18R1, IL18RAP, IL1R1, IL1R2, IL1RAP, IL1RAPL1, IL20RB, IL21R, IL22RA1, IL23R, IL2RA, IL2RB, IL2RG, IL31RA, IL33R, IL3RA, IL4R, IL5RA, IL6R, IL6ST, IL7R, IL9R, ILDR1, ILK, INSRR, IRS1, IRS4, ITFG1, ITGA1, ITGA10, ITGA2, ITGA4, ITGA5, ITGA6, ITGA8, ITGB1, ITGB2, ITGB5, ITGB6, ITGB7, PRKCZ, PRKD1, PRLHR, PRLR, PRMT8, PRNP, PROC, PROCR, PROKR2, PROM1, PROM2, PRR7, PRRG1, PRRG2, PRRG4, PRSS8, PSAP, PSCA, PSD3, PSEN1, PSEN2, PSENEN, PTAFR, PTCH1, PTGDR, PTGER1, PTGER2, PTGER3, PTGER4, PTGFR, PTGIR, PTGS1, PTH1R, PTK7, PTP4A1, PTP4A2, PTPN4, PTPRA, PTPRC, PTPRCAP, PTPRD, PTPRE, TMPRSS15, XCR1, XG, XK, XPR1, YIPF3, ZBTB33, ZFYVE27, ZNRF4, ZP1, ZP2, ZP3, ZP4, ZPLD1, ZYX
Column: 41467_2023_37732_MOESM4_ESM.xlsx-Supplementary_Data_1-Unnamed_14
Caption: To investigate the specificity of CEACAM**1**  Supplemental Data 1-4

Paper: PMC10119177
